Paper: PMC11645449
Source: Rummagene, which extracts columns of genes from supplementary tables. Genes are given as human symbols even where the study used another organism, and not in the table's order.

Column: CTM2-14-e70095-s002.docx-0-Protein
Genes (11): THY1, AQP2, CD14, HLA-C, PROM1, PTPRC, MCAM, PECAM1, AQP1, KIT, CD44

Column: CTM2-14-e70095-s002.docx-2-Gene
Genes (39): GREB1, TCF4, SLC16A6, ARRDC4, NRIP3, CYP2U1, LIMCH1, WSCD1, TAP2, SP110, GLB1L2, TKFC, POLH, STMN1, ERG, DDX60, INHBB, DIPK2B, XAF1, PSMB8, PER3, DBP, SOX7, MEGF6, NT5DC1, CCL16, UPF3A, IFIT3, CMPK2, ACSL5, SAMD11, IFITM1, BCAT2, GC, BST2, MX1, ENTREP1, IFI44, TEF
